Gene lists read by software from the paper's tables and supplementary files (Rummagene). Names were converted to human gene symbols, whatever the organism studied; row order is not kept.

Genes (1106): NOS1 CDH8 CNRIP1 PDGFRL FABP3 COX8A IDH3A SLC9A7 EIF4EBP2 COL9A1 FAM229B NDUFAF5 EMC4 HOXB2 TMLHE QDPR PKIG APPL1 CLSTN2 PCCB COL6A3 AGPS NDUFS1 DAAM2 NKIRAS2 MLF1 MEST STRADB MKKS NARS1 CDC5L APEX1 MFF NDRG4 SORL1 CHPT1 HIGD1A DLAT RTN2 TRIM9 DTNBP1 CNTN1 ALAS1 RPE CISD1 GGCT EPOP PPEF1 RPP14 TNFRSF19 NECAB3 ACYP2 ATP5MG RGS7BP PAFAH1B2 PIK3CD MYT1L RAB5IF MDH1 RBX1 PRDX3 RAB4A SYNJ2BP ADAMTS10 BRI3BP WDR5 TIMM8B PFKM SMC6 POLG EMID1 TPI1 CACNA2D1 NRSN1 FOXM1 UBAC1 AASDHPPT SEMA6C COQ9 PITPNA TUBG1 APOO RANBP3L SCCPDH NDUFB8 PRADC1 LECT2 LURAP1L CCDC91 HCCS LPIN1 TATDN1 COA1 EVL NDUFA6 MRPS16 FITM2 PHYHD1 SOX11 MPZ MRPS35 SCOC RNF144A CIBAR1 REEP1 IPCEF1 MME PGM2L1 COX5B PLA2G12A CNOT9 OSBPL6 NIT2 TUBB COL5A2 CCND2 GPD2 AHCY SEL1L OTUD6B GRIN3A UQCRC1 PID1 CTXN1 LRRC75A NFYC MRPS12 GPX7 C4orf33 THY1 KLHL30 NDUFA12 ECHDC1 FMO1 CYRIA LRRN3 GRPEL1 PLPPR4 STRBP DOC2A B3GALNT1 MAPKAP1 ADK HDIP1 AHSA1 EGR3 OAT RNF150 GNAZ MIPEP HENMT1 C1orf52 SNCB BORCS7 PDF PLAAT1 SLC38A4 CAMK2A RUVBL2 UQCRQ MRPS23 FBLN2 METAP1D LIX1 NDUFAF4 FRAT2 KCNC1 AKIRIN2 UBE2QL1 MAP7D1 ACTR10 COX7A2 OLFML2B THOC7 KCNK10 MYORG KYNU DNAJA1 SOX7 NDUFS2 MET EPDR1 COX10 GRIA1 WDR12 PTPN4 GTF2I CENPV HOXC10 NLK CA2 AIFM1 IGSF3 FGF12 PPP3CB NEDD1 TCEAL8 CRADD GAS1 SETD7 DNAJC15 SLITRK3 YARS1 POLR2I CRYM NPAS2 CLSTN3 CXADR LMOD3 MGST3 VIPR1 ABI2 CHCHD1 ASPM AFAP1L1 CLCN4 ACOT8 RGMB ANKRD34A TXN2 DCLK1 CCDC180 LINGO3 ADGRL1 GHITM NELL2 PPP1R14C SDHD HSBP1 RITA1 COL4A5 NDUFB6 GNPAT UQCRC2 COX16 C1orf122 SATB1 ACVR2A NNMT MRPL58 DMRT2 ST8SIA5 TLN2 SRSF12 FUT8 TOMM70 JAGN1 ATP5F1B PPIC CCNH MRPL47 TPX2 EPHA4 OR10K2 SLC25A20 BOLA3 UQCR11 PTS DOK5 THRA C7orf25 PLGRKT AGK COL1A2 N4BP2 ADAMTS2 CADM2 UQCC1 PRDM10 VANGL2 OXCT1 CEP72 ZNF362 UCHL3 ENC1 BCL2L13 ABHD14A STAMBP HSPA12A RTN4RL1 MEX3C CGRRF1 ENDOG MRPS24 NOA1 GATAD2B OR52W1 MRPL36 KCND2 RAD1 RDH14 NDUFA8 CPPED1 TUBA4A C15orf61 NUDT16L1 DNM1L PHF14 ARL2BP GLRX3 GFM1 E2F1 TPM1 CUX2 PDCD5 PCCA PLPPR5 DYRK1B SPTBN2 CDK16 LRPPRC NWD2 ACAT1 FNDC4 NAA20 CAMSAP2 TSKS DNM3 PPID COX5A IGF1 CENPF PPM1E IFT27 CNKSR2 ECSIT RHOT1 AKR1E2 DCUN1D5 FXYD7 RGS7 MDH2 RBM20 IFTAP PGAM2 PSMD7 PHB2 HSD17B10 CMBL HIVEP2 POPDC3 SCN4B LRRC8B PIAS2 P2RX5 MRPL13 YPEL1 VTI1B MRPS33 LRRC39 OLFM1 FKBP4 GPA33 TIMM21 MAP6D1 SYNGR3 PPARGC1A MFAP5 HAPLN1 SDHAF3 MRPL42 MYLK2 BDH1 PRMT5 B3GALT2 MRPL50 POMC SPAST ARL5B NDUFB3 CNTF MRPL37 SLC41A3 SUCLG1 GRAMD1B GET3 DNAJA3 SLCO1C1 CCM2 ARG2 NDUFC1 CNIH2 CCKBR COG6 CCDC167 SLC25A3 COPS8 MTMR2 CDK5R2 CRMP1 FAM162A CLEC11A CYB5B CEP63 CHCHD3 CHRM1 MYO1B SORD ABHD5 TMEM126B DIXDC1 XPNPEP1 COPS3 MRPL34 SLC25A4 RAB6A TUBB2A HS6ST2 SYT16 LEO1 ASIC2 MYLK4 RHEBL1 RELCH DIMT1 APOOL SOX4 RTL6 DHRS7C SQLE TMEM38A MMACHC RNF125 GREM1 JAKMIP1 HMGCS1 ARHGEF15 PDZRN3 KGD4 TTLL10 TYW2 UBE2V2 MAPK9 DTD1 OSBP RTCA GFOD1 ESRRA OPCML PGK1 MRPS30 TRAP1 LDHD EXOSC5 PANK1 RBP4 NEK2 ITM2A RDH13 PDE4D ELMO1 AMD1 STAU2 DALRD3 LCLAT1 INPP4B NRARP ZNF830 CPEB3 MAMDC4 TIAM1 STX1A PNO1 AK1 NSG2 MZT1 CDC37L1 DCTPP1 UQCRH NTMT1 BLOC1S2 PLPPR1 MCEE BTBD10 CNIH4 MRPL15 ATP2C1 NCALD NDUFB9 FUNDC2 GNB4 ASB10 IDH2 ANKH DLD H1-5 ITGB1BP1 ARHGEF9 NEURL1B INA MOCS2 GUCY1A2 LRFN5 SLC2A4 PHYH MRPL39 C12orf60 TBC1D1 SNRPN MPC1 COL11A2 TM2D2 NDUFB2 MRPL48 DCTN5 UBE2S TIPRL CCT4 PGPEP1 CCDC28B DYNLT5 TMCC1 MLEC IREB2 EIF3J KCNJ11 DNAJC25 COL6A1 PTCD2 DNAJC14 EZH2 SLC11A2 NKAPD1 GPD1 AMACR DDX55 LARP4B MYNN CAVIN2 MRS2 FOXG1 OSTC PREX1 MTFR1L DRP2 ASB13 MTCH2 LINGO2 MYH10 CAMKV NDUFV1 CRH H2AC25 ABHD11 CD27 SOWAHA PSMA4 GPAM KIRREL3 ZNF318 IDH3B ADRA1A PHKA1 CBX8 MIMS2 COQ10A VPS37B CASQ1 PRKAA2 SPATA2L SS18L2 GOT2 AMZ2 PTPRR TYRP1 PPP2R5C COL1A1 PARP6 CDH4 KCNA5 DYNC1LI1 TFB2M ING3 DMAC2L PRR11 HJV SFPQ ATP5PD P2RX2 HPCA MAPK8 TUB ENSA DNAJC19 VSTM2A CRLS1 VAMP7 GOT1 CNOT8 LMAN2 MTFP1 EGFR FBXL19 KLRB1 HPDL TMEM229A TAF15 SLC16A10 MRPL33 SC5D NREP SUCLA2 METTL23 ADCY2 STUM TMEM132A DSTN CYCS VTN ATP5F1C RASL11B ZNF436 TTC19 NDN AUH COL15A1 IGF2BP3 PDK2 KCNMB4 LMO4 DNAJC21 SAMM50 OXNAD1 MMADHC BDNF TFRC ATOH7 SPARC CAMK4 DCAKD AQP4 FAHD1 CKM UQCR10 SMIM12 TRIB2 MRPS22 EGR2 RXRG GARIN5A KCTD3 KIF3C SLC8A2 PIGC UQCRB GPR161 SERF2 DMAC1 KDM6B TIMM23 H1-2 ATP5PF TSLIG1 ATP5MC1 UBALD2 ARHGEF11 PLCB1 TSLIG3A VIP HACD1 CCT6A MAMDC2 COL5A1 C14orf132 KRTAP26-1 PLXNA4 COQ3 OCIAD2 CBFA2T3 RAPGEFL1 FH ABCC12 PARP1 COQ5 ACTG2 SLITRK5 MRPS28 LEF1 PDP1 KLHDC3 NGEF MIMS1 ANK1 TMEM177 KCMF1 MACROD2 ATXN10 LRRN1 FAM171A1 ING4 SLC25A46 MAL2 ANK2 TRIL BMAL1 MTERF3 EIF4E3 NDUFB11 FBXO9 SLC38A1 MYOZ1 CDC6 UBE2F RGS4 ACVR1 YWHAE EEF1E1 FAM131A EIF1B PTPRO ARPC2 HOMER1 CS SEC23IP HSPD1 LYRM7 DNAJB11 PDHX MMP15 TIGAR ARSI LAMB1 TIMMDC1 KCNV1 KLF9 CDCA7 SUB1 DAG1 PPIF FRRS1L GPCPD1 SRR SIPA1L2 LACTB2 KIF18B ARHGEF7 PSMD8 NAPEPLD ZNF415 FABP5 MRPL3 PROM1 RWDD1 PPP1R14B CHN1 SDHB LRRC4 ROGDI DNMT3A UBTD2 GALNT11 PEX2 RETN TRIM27 FRMPD2 UST NDUFB5 UBL4A FOXL1 PAQR9 NDUFAB1 UNC13A THOC3 SYTL2 STMN2 S1PR1 SH3RF3 CARNMT1 NMNAT1 ATP5MC3 TMX2 RRAS2 RBM18 METTL13 PDS5B GRIP2 SCRN3 ATXN7L3B STMP1 BCKDHB PTP4A1 NDUFA10 BRMS1L KCNH5 MRM3 VPS36 LDLRAD4 EIF5 UBE2A AACS PIGQ MEX3A NDUFS3 THTPA ATP2B2 COX6C MAGEH1 PKIA NECTIN3 CSRP2 FUOM GPHN FTO PFKFB1 LBX1 URI1 ERLEC1 MIEF1 MRPL11 TMTC4 ACSS2 NRN1 PSMG1 SLC49A4 NPNT RIMS3 PECR TNPO3 CALM2 COL4A1 UQCC4 AREL1 CHD3 PHF5A LDHA LIPE DNAJC18 BCL2L2 NAA38 FTSJ1 CDK5R1 DNAJB8 TOMM5 CNTNAP5 MDGA1 AIMP2 AK2 SNX12 PLPP7 SSTR1 CLYBL VPS37A PREP MARK1 BCS1L TBL2 CHCHD4 RP9 MFSD6 MPC2 NETO2 RTN4IP1 PHOSPHO2-KLHL23 MRPS15 RNF10 DUT PBX2 KIAA1549 ACOT13 ADAM19 HSPA14 EEF1A2 DCAF6 ELN NSDHL RNF123 BCKDK ELAVL4 PDHB DYRK2 TST GTF2IRD2B SMAP1 ATP1B2 ATRN PSMB5 PKNOX2 SHISAL1 ACADM FBLN1 PCYOX1 ISCA1 UXS1 RPF2 MTX2 NUDCD2 AXIN2 UBE2N PCDH12 GUCY1B1 PYGM ARPP19 NDUFA5 KLHL24 CX3CL1 HYCC2 WFDC1 TEX2 PDAP1 ADGRL2 ENY2 DOT1L DCK TESC RET TMEM41B ADCY6 PLK4 NDUFA9 KCNB1 DUSP22 UCHL5 IFT25 SIAH2 ASIC1 EMP2 SMCO1 ARMC8 MFAP4 NSD2 TCFL5 HAPSTR1 SIAE HSPH1 UNG ARL8B UBL5 ATPAF1 MFAP2 SH2D5 ATG5 TRAPPC1 RPH3A SOBP MYOZ3 IDE IVNS1ABP GAL3ST3 PRKCI MSH3 DCX TP53RK UCP3 MEX3B SLC25A23 KLF13 ZYG11B NEUROD6 CSRNP2 ATP5MF ADAM11 GAP43 IMMT MEF2D MINDY3 TSEN15 GLRX2 PHOSPHO1 PMPCB MRPL18 KIFBP TBCEL SELENOW COA6 CALB1 TMEM143 NR4A3 CBX6 DNAJC11 CKMT2 POP1 PDHA1 TESPA1 TRIM32 UROS COXFA4 TTC9B MAPK6 RFXAP CHORDC1 TMEM117 RNLS CDH5 EOLA1 COX4I1 EPHA5 RMDN1 RFTN1 GLT8D2 PLEKHG4 BANF1 DBI SVOP DCPH1 GRIP1 PPP1R1C SLC8A3 HADHA ING2 MRPL12 FSCN1 VMA21 PRDX5 SNURF COP1 CYP51A1 ST6GAL2 DRD1 ACO2 ATP5MJ SLC25A5 ATP5PB UQCC6 PHLDB2 DNAJC27 DTNA C5orf22 MRPL4 CIAPIN1 SLC43A1 PSMC6 SH3KBP1 NDUFAF2 NDUFV3 QRSL1 MYO19 FAR2 MRPL21 DPP4 MRLN RWDD2B CA4 TP53INP2 NDUFB10 KCNJ12 CERS6 ELMO2 TMEM150A NAA30 DENND6B IFT80 H2AZ2 HR KDM5B NSMCE2 ANKRD50 HIKESHI HYCC1 KYAT1 CSNK1D DUSP14 ZFTA CXXC4 ADRA1D PPM1L TLCD3B NOTUM AP2B1 VLDLR OSGEPL1 NNT CHST2 SEMA6A PLOD1 MOSPD1 CTNNBIP1 MCTS1 ZNF32 AMPH KRT31 GABBR1 PSMB7 GADD45G SAMD5 WHRN BLMH SNTB1 CYC1 TMEM126A TARS3 SERPINF1 ARHGAP20 BZW2 UQCRFS1 MPST RB1CC1 STARD4 SLC36A2 ARMCX1 ACTL7A INTS13 APLNR ITGA4 GLRX5 SSBP1 MAP2K6 TRAK1 SLC25A11 NLE1 C1orf115 ALAD COX7B HSPE1 HS3ST5 DNAJB5 PGAP4
Column: aging-13-202648-s005.xlsx-Under_All-Table_S7_-_Genes_significantly_underexpressed_with_age_across_all_tissues
Caption: of all significant genes for all the analyses can be found in Supplementary Tables 3–**10**

Genes (632): TAFA1 DEF8 GLRX3 PRKCB PPP4R4 TLCD3B ST8SIA5 ELOVL6 GLS EGR3 RUNDC1 SOX4 STMN2 GAP43 NLK OPRD1 NEGR1 MARK1 ZDHHC23 LDHA GALNT17 ATCAY SNX10 TUBB2A BTRC AICDA NOA1 EPHA4 IGSF21 TTC9B CYCS STMN4 NEK2 SOBP TOM1L2 PGAP4 CDH8 CDK5R2 FRMPD4 PTPRN2 MLF1 SUB1 BRMS1L DNAJC27 ATRN LRRTM1 DALRD3 ACVR2A CA4 FJX1 PLCB1 KIF3B BBLN SERTAD4 GRIN2D HS6ST3 MAPK14 RABIF TM7SF2 UROS PARP6 TDG CYS1 SVOP TMEM132A FEZ1 RGS6 NAV3 MAP7D1 RC3H2 YWHAZ UBE2W REEP1 ZNF619 CAMK2N1 PHF20L1 NODAL LARGE1 B3GAT1 EPCAM DOCK3 SSTR1 SRD5A1 NEUROD6 SHISAL1 NECAB3 RTN3 FXYD7 GRM7 MADD ATP2B2 FAM78B ANKRD50 BTN2A1 PDE7A HOMER1 G3BP2 ARHGEF7 UBE2V2 SYT3 ZDHHC14 CSTF2T SLC25A11 EPHB3 NRSN1 MYCN C10orf88 SYNGR3 NELL2 IGF1 RITA1 MEF2C PRICKLE2 ST6GALNAC5 ARG2 HENMT1 OLFM1 FAM163A SEZ6 SHPRH MED10 TRIM8 NEXMIF GNAZ SYT16 DHX36 PRMT8 NDFIP2 PKIG CNTNAP5 NR4A3 PPP1R14C NOL4L MAGEH1 RIMBP2 KCNF1 EXOC6B CELF6 IGFBPL1 PDHX ARPC2 DCTN3 SETBP1 RAPGEFL1 DOC2A SPATA2L DNAJA1 CBX6 EID2 CAMKV SLC25A5 TOR1A FKBP11 RASAL1 KIRREL3 CACNB2 CERS6 FSTL5 CNIH2 OSBPL6 NECTIN3 ITPKA SLITRK5 RAB15 UQCRFS1 NUAK1 SORBS2 MCTS1 PRICKLE1 DYRK2 PIP5K1B EFNB3 CKAP4 CUX2 INSYN2A DPP10 PMPCB ATOH7 DNAJB11 GGCT EOLA1 CHRNA7 DPP6 TMCC1 MTMR9 COA6 VPS36 CSNK2A1 TP53RK INSM1 DNAJC5 DCX GABRA4 GRM2 ABI2 ARL4C SNAPC3 GRHL1 PDAP1 NRN1 LRRC7 ACTR3B BTBD10 NLGN4X DTNA PTGR1 YDJC CLCN4 ATP6V1G2 DNAJC18 DPYSL5 ATXN10 FOXG1 OR2C1 DDX55 MTCH2 MEX3B NRG3 MICAL2 CHST2 GLRB CDK5R1 CYP51A1 FGF13 RAB2A GPRASP1 CAPN5 CELF1 GLS2 CA11 ELMO1 TNFAIP1 CIBAR1 RTN4R GPR17 RGS7 SRR UBE2F NETO2 FRMPD2 BASP1 PLXNA4 GNAQ MAL2 MASTL CASK MRPL33 PCDHAC2 GPHN PRKACB CHD3 NRXN1 LIN7B TIPE1 EGR1 PGK1 CRH RASGRF2 NDUFB11 CORO1A SLC60A1 CACNA2D1 GRAMD1B STX1A VOPP1 LEO1 PTPRO NDRG3 DOK4 RAB6A CXADR PLK2 RHOF BCL2L2 CRLF1 CALB2 REEP5 PDP1 FAM131A SCN2B FAR2 BSCL2 DNAJC14 TUB ABCC12 DGKB EXOC6 CYRIA GPR155 NSD2 PTPRR PREP GSK3B OTUD6B GRIP1 JAKMIP1 LYPD8 ASPHD2 SHROOM2 PRR14L CDC42SE2 SNCA KIF21B CBFA2T3 CSRNP2 C17orf100 LRRTM2 NREP BEX1 DCTN5 RHOT1 YPEL1 TOMM70 BRINP1 GAD1 DCLK1 HMMR CNR1 P2RX5 DLX1 PAK1 LRFN5 ZFTA ADGRL2 LRRTM3 SBK1 GPR85 PHF14 NGEF PLPPR5 ISCA1 HSPA12A LRRC8B CD200 GALNT11 HTT CBLN4 CPLX3 PSMD7 DRD1 SLC17A7 ZNF385D CLIP3 DTD1 ARL5B DUSP14 DOK6 CALB1 EIF4G1 PRAF2 ANKRD34A LMO3 LIG4 POU3F2 CAMKK2 PIP4K2C ANKRD55 VANGL2 ZNF436 ANK2 B3GALT2 ASIC1 TRIB2 CHGB ARPP21 SATB1 PCDH10 ATP6V1A SLC4A8 OXCT1 SLC6A15 CCDC91 CISD1 BORCS7 ATP2C1 EPHA5 ENSA IGSF3 PRKCI SLC2A13 PPP3CB JPH4 SPIN3 CCT4 RELCH AREL1 AKAP11 MYH10 FRRS1L VAMP7 GNG10 CRMP1 RPF2 CHMP3 ATP1A1 TENM1 GLCCI1 PPM1L DLD TMEM198 CYP46A1 ADRA2A EOLA2 NRGN RASGRP1 RPH3A CFAP251 RNASEH1 AP3S1 LMTK2 WSCD2 YWHAH ARK2C CALM2 RASD1 PPP2R2C KCNJ9 AASDHPPT ASAH2B MN1 ENO2 ASAP1 PACRG HOPX RAB6B MAP2K4 FBLN2 ADCY1 PLPPR1 CDH10 CNRIP1 GUCY1B1 WASF1 TMEM177 RTL6 RTN4RL1 PRPS1 SERTM1 C11orf87 NPNT AKIRIN1 KCNV1 PLPPR4 SLC30A3 RAB40B CA10 CORT EGR2 HTR2A ATP6V1E1 HDIP1 MSL1 PSMD8 DNAJC19 NCALD NICN1 ARHGEF11 CHRM1 KGD4 SOX11 PFKM FHL2 SIKE1 CX3CL1 SEC61G DDN TSPAN17 NDN C14orf132 PPP1R7 MRPL36 SEC23IP VLDLR CCND2 NPTX2 KDM5B GRIA1 VMA21 MTUS2 GPR137C CHRM3 PPEF1 TOP2A KIT UBE2QL1 ELMO2 RAP2A TFG NUDT11 RGS7BP CAMK4 TUBB OPCML MMD HIVEP2 SLC41A3 TRIM32 GABBR1 UNC13A SORCS3 DNAJB4 KCNJ6 KLHDC3 CTXN1 POLR3K E2F3 ITGB1BP1 CENPF CDC6 INA RAB5IF CRYM RWDD2B UBL4A PRKCE CARNMT1 EEF1A2 ADCY2 FBXO41 PPM1E NNAT SPTBN2 SRSF12 PCDH20 ABHD14A PRSS3 DLK2 BZW2 GABRB3 GRIN2A SLCO1C1 ZCCHC12 NECAP1 MET GABBR2 UBTD2 TTC19 TYRP1 NDUFA10 HSPH1 NRXN3 DNAJB5 CEP170B MAGEF1 HIVEP1 GLT8D2 TRAF3 DIXDC1 MARCKSL1 DLG3 THY1 ARHGDIG TRIM23 GSPT2 SULT4A1 FKBP1B PCDH15 IDH3B H2AC25 TUBA4A CDKL5 BCL11A TRIM9 FIBP STYK1 UST SLITRK1 CBLN2 MAPK8 CCK ARHGAP20 EXOSC6 LIX1 FARSA MYT1L HAPLN1 PGAM1 TMEFF1 NFS1 SMIM43 MAPK10 NR4A2 RTN1 DACT1 NME5 SLC8A3 TUBA1A HYCC2 RAPH1 NWD2 ATP5MC3 ENC1 NBEA NELL1 INPP4A SSTR2 SOWAHA BDNF NSG2 ATP1A3 TUBB3 KIF3A FTSJ1 MAPK9 SYT5 PIGQ LINGO2 ROBO2 AP2B1 SLC25A23 EPHB2 PRSS12 ALAS1 MEF2D DYNC1I1 HECTD2 RGS4 CLSTN3 RAP1GDS1 KIF3C ATP6V0A2 PPFIA2 CACNA1G TMEM132B FGF12 LRRTM4 KAT7 CCT6A SLC8A2 GRIN3A USP43 YARS1
Column: aging-13-202648-s005.xlsx-Under_Brain-Table_S8_-_Genes_significantly_underexpressed_with_age_in_the_brain
Caption: of all significant genes for all the analyses can be found in Supplementary Tables 3–**10**

Genes (93): CYC1 ACSS1 FABP3 RBFOX1 CKM LRRC38 NDUFS7 RASGRP3 PGAM2 REEP1 PCSK6 PLEKHF1 DHRS7C ACSL1 LSM11 FH PRDX3 ACADM RNF144A KLHL30 SESN1 UQCC4 ECI1 CS ECSIT OSGEP SLC2A4 RGS4 HADHB OSGEPL1 VLDLR MCCC2 ACSF2 IDH2 ACADVL MACROD1 SUCLA2 WFDC1 METTL23 CIAPIN1 NDUFV1 KCNB1 GALNT18 ATG10 ALAD GNPAT LRRC39 IVNS1ABP RANGRF TMOD4 UBALD2 APLNR PRKAB1 JUP GHR BSG TXN2 SLC25A20 LGI1 SPMIP4 MTFP1 HADHA ECH1 ADHFE1 PTGR3 ME3 MECR PDHB ACADS MTCH2 ANO10 RIMS3 RMDN1 MDH1 DNAJA3 SAMM50 APOOL TRIM63 ACADL IMPA2 HADH UCP3 DECR1 HIF1A EMC9 MTG2 FKBP4 CPT2 SLC35F5 PPARD NDUFB5 MRPL18 AASDHPPT
Column: aging-13-202648-s005.xlsx-Under_Heart-Table_S9_-_Genes_significantly_underexpressed_with_age_in_the_heart
Caption: of all significant genes for all the analyses can be found in Supplementary Tables 3–**10**

Genes (508): MDH2 RNF214 MASP1 SLC25A11 PLGRKT AK3 RTN4IP1 UBE2V1 DET1 GPX7 QTMAN MRPL12 RBM20 OLFML3 PREX1 HAPSTR1 COX6C NRBP1 PGK1 GCSH GRHPR ATP5MC3 SAMM50 COQ3 MYLK4 ATP1B2 CMC2 CCDC69 CENPV TAMALIN FAM171A1 SLC49A4 COL6A1 HR HEXIM2 GTPBP2 KCNA7 KCNJ11 ECSIT TMEM11 PLAAT1 VLDLR HS6ST2 NT5M TIMM23 FASTK SLC25A4 OXA1L NDUFC1 TRIM35 DLAT TMEM132A STMP1 EIF4EBP1 UQCRH TMEM9 MAP2K6 GOT1 TIMM13 CISD1 CDH5 ATP2A3 GHITM AQP1 PMP22 PHKA1 TIE1 AK1 CTNNBIP1 CD1D RNF123 RET MAPRE2 PAX7 FASTKD4 NUCB1 MPC2 MMP15 MARK1 GJC1 COPS9 NDUFB4 HOXB2 CLIC5 SERPINF1 KGD4 ADGRL1 ARHGEF15 ANKRD52 MRPS12 COX10 H1-5 HACD1 TSEN15 GPIHBP1 ELN ACO2 AQP4 ISCA1 TLE5 AP4B1 CITED4 PFKFB1 CADM2 MRS2 FABP3 ITM2A TNFRSF21 MRPL48 E2F3 LYSET PGAM2 COX7B DIPK1A SCN1B CYC1 FBP2 NKIRAS2 RPP14 COA1 EBF3 MAPKAPK2 MLEC ZNF580 CTDSP2 SELENOW ATP5F1C CKMT2 RFTN1 JOSD2 PREP PTGES2 ANK1 IDH3A S100A16 TMED6 COL6A6 SCN4B ZFP64 EMID1 MTMR2 CHRAC1 CMC1 TMEM109 RGS3 CA4 KLHDC3 TMEM266 MAP3K5 ASB18 ABHD14A SLC29A1 ACOT8 CBFA2T3 NEDD1 UQCC1 PKIA UBALD2 TIMM21 GOT2 ATP1A2 H2BC5 CLEC11A TPI1 AFAP1L1 DAAM2 AKAP7 FITM2 SOBP HYAL1 SLC25A15 ARHGEF7 MPI NDUFB6 NDUFA9 ASB2 EPDR1 LDHA ITM2C MYORG EPAS1 SERF2 ADRA1A PPIC SORL1 SNX12 SLC41A3 STAU2 DMAC1 ASB12 TMTC4 SLC35A4 DMRT2 NOTCH3 DNAJC25 ATP5PF COX8A MTCH2 ZNF32 MKKS SMARCC2 MFSD6 KCTD20 C6orf136 MTFR1L FAM162A UQCRQ PDHA1 KDM5B GUCD1 TPM1 RFLNB WDR12 NXPH4 HOXC10 RASSF3 TMEM185A ZNF76 MRPL13 TBCEL CAVIN2 NDUFS3 GREM1 DENND4B DHRS7C SUCLG1 PDZRN3 KIF9 ZNF672 RALGDS SCUBE2 LPIN1 COX5B RXRG C15orf61 MMP2 MRLN DLD TMEM143 LRRN1 KIAA0319L KBTBD11 P2RY1 SEMA6A PTRHD1 DUSP8 CYB5D2 EIF4EBP2 COQ10A OSBPL6 EMCN CYCS NDUFAB1 ATP5PD VCF2 MRPS15 GPCPD1 SYPL2 TRPT1 ARHGAP25 PDHX MRPL15 KLHL31 LDLRAD4 WDR4 IGDCC4 RETN RNF5 GADD45G CAMK2G NDUFB5 ANKS1A EMILIN3 APOO MEST EIF3J SLC25A12 SLC38A1 OLFML2B DNPH1 POLR2I COQ9 PLA2G12A MPC1 TMEM117 MYLK2 MTFP1 UXS1 METAP1D MYOZ3 SDHAF3 UQCRB MRPL27 TFRC PCDH17 SEMA6C HCCS GPI INTS13 LMO1 UQCC6 MICOS10 UQCRFS1 SHLD1 C1orf21 SIAE BOLA3 ALKBH5 ITGA6 SMTN PIGC TP53INP2 ERLEC1 CHCHD3 COL15A1 MRPS5 PDHB ST8SIA5 STRADB SERPINA5 PDE4A TIMM10 MOSPD1 MVB12B SLC25A44 SMIM12 PCDH12 PPA2 GYS1 SLC25A3 SEMA5A ZHX3 PDK2 THRA DMAC2 FAABTP NEURL1B PFKM PLOD1 NECAB3 PKM PHB2 MICOS13 EPM2A PHYHD1 RRAGD DESI2 TNMD DLL4 ZNF146 JUP HUS1 ACOT13 TBC1D1 SLC6A8 FH LMOD3 RNLS TMX2 COX4I1 LMAN1 UBL4A CPPED1 ATP6V0B TIGAR JAM2 FOXL1 FLAD1 FUNDC2 SLC25A29 COX5A IBTK DUSP3 CALM2 GID4 TXNL1 PPTC7 UROS BPGM ZDHHC5 ENDOG BHLHA9 NDUFB3 PPIF IFRD2 TSLP NDUFB8 NIPSNAP2 MYF5 PPARGC1A DNAJC18 PTCD2 KCNC1 TMEM38A PRADC1 SH3RF3 METTL2B BCS1L NHERF2 MOCS2 ATPAF1 SLC25A19 MTFMT ATP5MJ SMTNL2 C1orf122 IMMT SDHD SLC5A1 COX6B1 MIMS1 CIAO2A MIPEP CIAPIN1 CACNG6 SPARC ESRRA EFNA1 EYA1 PABPC4 NOS1 PCYOX1 CLYBL YIPF7 TIMMDC1 APLNR PEX2 MAPK6 PHPT1 RNF121 ZNF415 ABLIM3 PSG4 KRT31 KCMF1 ATP5MC1 CDK16 ANKRD23 ACYP2 COL1A1 NDUFAF5 DNMT3A SLC2A4 MSRB3 MIER2 RNF10 SLC25A30 TSC22D3 CLEC14A SLC34A1 MFF ATXN7L3B COL4A1 NMNAT1 SOX7 PPP1R14B RAB4A NFYC NARS1 RITA1 LMAN2 CRADD LRRC20 FOXRED1 MLF1 NPHP1 MAF1 S1PR3 MMACHC MAPKAP1 DNAJC11 GPD1 NNT DNM1L EPB41L2 CASQ1 ETHE1 KAZALD1 FRMD3 PMEPA1 CIBAR1 NDUFA3 LBX1 MYO19 HSF1 PI16 STAMBP PDGFB MRPS24 NAMPT INPPL1 AIMP2 GALNT11 RNF144A WDR45 NDUFS2 GET3 GPD2 CUX1 UCHL3 EIF4E3 MRPL34 HOMER1 BLTP2 CHCHD10 UQCR10 TMEM204 COL5A1
Column: aging-13-202648-s005.xlsx-Under_Muscle-Table_S10_-_Genes_significantly_underexpressed_with_age_in_muscle
Caption: of all significant genes for all the analyses can be found in Supplementary Tables 3–**10**

Paper: PMC7906136 (part 2 of 2)
